Gene lists read by software from the paper's tables and supplementary files (Rummagene). Names were converted to human gene symbols, whatever the organism studied; row order is not kept.

Genes (6): CXCL9, SLAMF1, IL6, IL15RA, CXCL10, IL18
Column: v1.xml-Table_1-Marker; v1.xml-Table_3-Marker_Model

Paper: PMC13804672
